Paper: PMC12721125 (part 68 of 164)
Source: Rummagene, which extracts columns of genes from supplementary tables. Genes are given as human symbols even where the study used another organism, and not in the table's order.

Column: peerj-13-20467-s006.xlsx-c5_go_v2023_2_Hs_symbols-Unnamed_179
Genes (926): SNTB2, OC90, CCN1, HLA-DQB1, FGF8, NOTCH1, SREBF2, COX11, RASGRP1, CFAP69, TMPRSS11A, KCNMB4, CLEC7A, SLC10A1, DUSP29, KEAP1, CHRNA5, DDIT3, BIRC5, EEF1A2, CXCL1, SEMA5A, GATA2, SYCP1, HCLS1, CCL21, IL5, SNX3, RPS5, VASP, KEL, SLC44A4, ZNF689, DIRAS2, SPTBN4, PTPRS, LRP4, CNN3, IL27, DEFB119, CASTOR2, OR2G6, PAFAH1B1, CDK5, PTPRD, ERBB4, POLR2E, GCN1, CCR2, CLN3, OR3A1, DAZL, SEMA3F, CPTP, ITM2C, SYT4, NLRP12, CYP19A1, COX4I1, TNIK, SLC35B2, TXNDC12, OR12D2, FADD, SEPTIN9, TSEN15, KCNE2, PREPL, PKD2, NUP50, GJA4, ZBTB7A, MAIP1, KDM2B, SARM1, CMTM6, SRGAP2, GRIN2B, EXOSC4, DCAF1, ELOVL2, IL13RA2, GIPR, INHBA, LIPA, P2RY2, DISC1, RPS6KA2, KCNG3, PCBD2, SCN5A, RGPD6, CEMIP, NOG, GHSR, RIPK3, NDRG4, SIRT4, WDR5, KLK11, MYL2, GABRB1, PLA2G1B, GPT2, POLB, DEGS1, SHROOM4, CRTC3, TRPC5, IAPP, FGF10, CLEC2D, IRF5, CUEDC2, EEF1A1, CD6, CLDN10, NELL2, SNX10, OSBPL6, TRIM38, SLF1, PLA2G7, SLITRK4, RPN1, KIF18A, SOX4, FYB2, NEUROG1, ZNF365, SWAP70, ATP6V0A1, MRAP2, MUC7, PTPRF, HMGB2, TRIB1, HDAC6, CELSR1, CACNA1H, CCND2, ZSWIM5, FGF11, NUP98, SLC22A9, NOS3, STX6, TMOD2, STUB1, UBR5, GPSM3, FASLG, N4BP1, MKLN1, CAV1, KMT5C, CCNC, SRF, FOXA3, PARM1, GH2, FASN, NKX3-1, PTH1R, FITM1, IBSP, CLPB, IGSF23, CDC50A, KRT75, SPG7, UBB, IL6R, CNOT10, TAOK1, RPL3L, MLX, SPAG17, PFKM, PHOX2B, MAGEF1, MAPK3, DYNLRB1, SAMD1, DCAF6, TYMS, HLA-DRB4, LRP8, SLC27A4, LSM7, PIWIL4, CYP2D6, UGT1A3, BCL2, PRKCE, SEMA4D, CLRN2, TNF, SCN3B, HLA-DRB5, DDX1, PINX1, MCF2, CACNB2, SCP2, BCS1L, EYA3, DUSP22, CDX2, STRBP, GRIA2, TNNT3, ZFYVE26, TRIM46, DNAJA3, SMCP, CNOT1, PRMT3, MPHOSPH6, LHX2, RAD54L2, LEP, HSF1, FZR1, GLI3, SCNN1D, TRAF3IP2, CHST4, SLC45A2, NR1D1, SPINK14, CHCHD10, IFRD1, ATP6V1C1, ELOB, MTMR3, CD160, RNF103, DDX56, TMEM70, ONECUT1, NSMF, IRF8, SUSD4, MAPK9, RAMP3, C1D, DACH1, TBC1D7, CAPN6, IRGM, GDI1, PPARGC1B, S100A8, P2RY12, HSD17B7, IL33, CNGA4, INTS5, SRC, SMPD3, SYTL4, MAP3K13, CHUK, AZIN1, KATNB1, KDM5A, LCP1, ZBTB7B, PTK2B, NF2, NRAS, PPM1D, DGUOK, HTD2, VTI1A, TPH1, FBF1, EPHB1, FAM91A1, PIM3, B4GALT5, PITRM1, PIGB, OGDHL, HOXA3, UBE2A, CEBPG, VAV2, GJC1, EPHA5, LCA5L, MYOZ1, ZNF423, CYP27B1, POPDC2, GBX2, SPPL3, PRKCB, MUC1, CALN1, TUB, EVPL, CSRNP2, FAAH, ZNF326, HIC1, CHMP2B, HLA-DMB, RNF146, CALCA, SELENOS, COX7B, LATS1, DDR2, PINK1, GABRB3, NDUFB6, TEX11, GSK3A, SHLD2, GRIN2D, FBP1, SIN3A, EIF2B1, CTSO, EFNA1, CALY, NDUFA1, SLITRK2, NR2F2, LTBR, CDK9, CYP1A1, CHI3L1, FREM2, DCHS1, CREB3L1, CORO1A, LPIN1, GRIN2C, PREX1, SMARCC2, FGF13, RAB6B, CDON, SOS1, MYO10, PTPN6, HACD4, UGGT2, GRB7, MCHR1, GPSM2, CXCR4, EVI5L, SHH, GATA4, KHK, VEGFC, SERPINH1, ZDHHC2, CFAP45, NEU3, IGFBP7, YRDC, ROMO1, BMPR1A, PPIG, TRABD2A, TGFB1, F3, SLC37A3, PTPRO, CCN3, BTBD3, IL21, GCNT4, STXBP3, LARS2, SMARCB1, CCSAP, EIF4G3, CLEC16A, WNK3, FES, CEP295, HEATR1, COL18A1, DCAF15, KRTAP9-3, PTPN11, PPARA, SIRPA, SCNN1B, VPS33B, NONO, IFNK, IFNG, CX3CR1, ILF3, SULF1, CSK, UFL1, GLI2, PDGFRB, EID3, RNF122, STON2, LAX1, TTLL8, GEN1, CYBA, FOXD1, TAC4, SNX4, TSG101, CREBZF, GAK, SMAD3, MALL, CCL24, RLBP1, NHERF2, FKBP8, AURKAIP1, IRS1, CABIN1, CD63, KCNA1, EPB41L5, PRKD1, PPAN, MLST8, SFN, FZD5, COL5A2, PTPN2, LYN, SIRT6, SEMA5B, UPF1, SARDH, LRRK2, FSTL3, H1-6, EMC4, CNIH4, CD38, INKA1, IL18RAP, CASQ1, PTCH1, ARL3, NME8, TUBA1A, HAUS3, RELL2, PPARG, PLCG2, YTHDF2, CASP3, ATP6V1A, CHRNA7, WFDC5, DNAJB6, CPXM1, FEN1, MLH1, GRSF1, PSMD13, SART1, MYD88, ENC1, IFNA1, DPRX, EGF, EPHB3, HNRNPAB, SOX9, CNR1, CEACAM1, TYW5, PAK2, MARK2, PPT1, XRCC3, EEF1G, PTTG1IP, DPYSL3, NTRK1, SETDB1, BECN1, ZC4H2, LBR, CAMK2G, PAX2, GOLT1A, GRIK4, NLRP2B, PLXNB3, PPP1R3B, UBE2J2, OSCP1, FCN3, ITGB7, FUT9, CAV3, FGG, SYNJ2BP, LILRB1, SYDE2, EHD3, TRAF6, CLIP3, PHB2, CYBB, PARP9, TENM4, DMTN, NLGN1, CLP1, DVL1, LMAN2L, SLC1A1, SOD2, SOX13, FEZ2, HAMP, MAP6D1, TRIM36, ILRUN, LCN2, HAP1, SVIL, PPP1R10, HYAL2, MIF, RB1, PPP3CB, CR1, CAPRIN2, SCLY, ITPR3, RAC1, PSEN1, NOD2, CLCN3, RELL1, H2AX, C21orf91, LCE3B, CACNB1, GPR52, CLNK, TCF4, SLC6A20, PRICKLE4, PCDH7, NR4A1, ENPP1, KLHL21, CENPX, CHD5, ELOVL5, OR2B6, FCRL3, GPR174, CHAMP1, CDC23, LTA, CNOT12, MFN2, DCPS, LONP2, IL10, SCN2B, MEIS2, OR2T2, PRKN, RALGAPB, HYAL1, TNFSF13, RBM3, DOCK10, RHEB, CYLD, SIGLEC7, CD81, CABYR, H2AB2, APOB, NR1I3, CCNP, HCN1, TBC1D21, STX2, PTDSS2, FOXF1, OCSTAMP, PPP1R1B, KIF20A, FOXH1, MYH7, CNOT9, ALDOC, MAN1A1, CDC42EP2, GAS6, RPP40, RABGEF1, HAX1, DIXDC1, BAIAP3, GATA3, B4GALT1, DHRS4, CCNY, SF1, EPS8, TAF1, HTR4, CHD3, EPB42, NUP62, MMP9, SYT15, DAG1, GABRG3, CLIC4, TRMT2A, SEMA4C, EVX2, FSHB, PDLIM5, CEP290, CDKN1B, SCGB1A1, SDE2, CALHM2, TSPO2, HLA-DRB1, EOMES, FOS, F5, PDGFB, ME2, WWTR1, HSP90AA1, NEURL1, CD2AP, CGB1, RPS14, GTPBP1, G3BP2, SPNS2, PIK3CD, IL36B, TNK2, CCBE1, GABARAPL1, MICAL2, MAPRE1, EIF2AK4, PAXBP1, FZD7, SYNRG, INPP5K, CAPN3, COL1A1, DYNLT1, PRKCD, VEGFA, JUP, EXOSC7, PDE6H, STK38L, CACNG8, LATS2, GP5, SCML4, USP44, CBR4, EPHB2, FER, B3GALT4, POU2F3, SLC43A3, CLTC, MTO1, KNTC1, PARP1, DHH, GBP5, RNF185, CBLN2, SPPL2C, POLI, WNT9B, DNAJC5, RAB5A, UBASH3B, GLMN, ZFYVE1, DRD2, HNF1B, PIK3CB, EP400, HIP1R, NKX6-1, IRF3, LIMS1, GRIP1, KCTD16, FASTKD3, TSPO, BRAF, TACSTD2, TRPV4, GIP, KCTD17, SETD6, DRD3, SLC11A1, KIAA0319, PIAS4, WNT5A, JUND, SMC1A, KIFC1, CUL7, DOCK7, MID2, CCDC137, SIDT2, CDC14B, MTNR1B, OTUD3, CENPW, HSF2BP, CABLES2, DYRK3, TIMP2, CDY2A, PNKD, TMEM79, ENDOG, KIF1B, MAP2K1, CYTL1, C5AR1, IFNA21, RANGAP1, MAP2K7, SURF1, PPM1F, SCIMP, SERPINE1, HFM1, PPIA, HOXB4, USP53, CA4, NFKBID, ZIC3, CITED2, PANK2, CHRNB2, MUL1, SLC6A4, CUX1, WNT10B, HIP1, PRRT2, ID2, CD80, FBLN5, CALR, TNFAIP6, GFUS, RAB2B, RXRG, HLA-DOB, SLC24A4, GFI1, XRCC6, COL4A1, CYP7B1, FGF19, E2F3, TMPRSS2, BRD8, NOS2, PITX3, SYK, SAMD14, KRT8, MAD2L1, GNAI3, UIMC1, LYPLA2, LIMA1, MRAS, CALM2, TFPI, CCR5, PLA2G2C, EEF1AKMT4-ECE2, SYNCRIP, NEDD4, BRSK2, EPN1, TRIM39, CTBP2, GRAMD4, EIF2S3, HNRNPCL1, CETN2, SMAD4, IGF2R, ITGB3, CST11, HS3ST5, JADE1, DUSP11, TMSB15C, NEO1, CASP7, LCE2B, RUNX1, RREB1, P2RX7, SERPINE2, CTSA, MNAT1, DUSP5, THUMPD2, ZFAND2A, FASTK, SERPINF2, ATP1A2, FERD3L, CCNB1, EIF4EBP1, WDR1, CHMP4C, SORL1, PIGP, TNR, EMILIN1, CACNA1A, LRP5, CPLANE2, CACNG3, GLYATL2, TRAF2, STX4, E2F4, TPM1, RET, CYTH3, CPEB4, KLHL17, HNF4A, MAGI2, MEF2B, HSPA1A, PRKAA1, TAF4, HIPK3, MT-ND4L, PSMA6, NGFR, KAT5, LOC102723407, PLG, PER3, LRRC26, PRMT1, CCL2, WASF2, TGFA, GCG, SMARCA5, CSF3, RAP1B, FOSL2, MTCL2, TFF3, FLRT1, DLGAP2, DHX16, TBK1, MAFA, CD3E, CSF1R, CDK2, IL18, GNAQ, CTNNBIP1, KCNJ2, FERMT2, LGSN, COQ8B, VNN1, IPO5, PARP6, KCND2, EHMT1, RGS16, EPG5, PLA2G6, SLC15A4, DMC1, MSMP, GTF2H2C_2, IKZF3, TBX1, ZFAND6, PGAM4, PAN2, ROCK2, TMEM106A, NEDD1, ZNF207, SLC4A11

Column: peerj-13-20467-s006.xlsx-c5_go_v2023_2_Hs_symbols-Unnamed_180
Genes (921): PRG3, COPA, POLR2F, PTK2, MSTN, HMHB1, CHMP4C, GAD1, OLR1, ATP6V1C2, IL2RA, ATP7A, PKHD1, CLCF1, SPA17, LTB, NOD2, TSEN2, NR2C1, DCAKD, STAP1, CIB1, RND2, CPS1, TMOD3, STK11, SERPINF1, ECT2, TSLIG3A, DMTN, LDHB, IL13, RAB30, CD9, PLCB1, CDKN1A, IL1B, GRIN2D, CASQ2, RAC2, MLH3, PTPN11, SMCR8, SERPING1, HLA-DRB5, SELE, ZFYVE27, FYN, FLRT2, SYN1, KIDINS220, CHD7, ZC3H12A, CSRNP3, KIR2DL4, FSTL4, NUP62CL, TRAF6, PRPF8, RPS27A, ELOC, JADE2, PDE7A, PPARA, IKZF1, CNR1, HLA-DRB3, CELSR2, BCL2A1, VPS41, GIPR, ZNF141, DCUN1D3, GBF1, CALHM3, CLPB, LRRC43, FER, TERF2IP, NTRK2, PMPCA, LEFTY2, CCR7, MC4R, CEP295NL, NLGN2, TMEM95, DCAF7, GNA11, GRB7, GCGR, EHMT2, KIT, FLNA, LIMS2, RUNX1T1, CTSB, PIK3CD, CNGB1, GFPT1, ECE1, BAP1, CREB1, IGBP1, ELN, CD4, ZMYND11, DYNC1H1, PRKN, RPL4, RAD9A, COL1A1, GJC3, SH3BP5, GPC3, DAG1, NLRC3, UTY, PYCR1, ZFYVE28, RNF121, B4GALT2, BID, CALB1, FOXF2, CTNNB1, CHEK1, UBE2C, NET1, NTF3, WNT10B, SYNE1, SORT1, CD81, BRMS1, BRAT1, RBM39, PIN1, DHX36, ZNF418, SLC10A2, PDCD4, PARK7, FBXO8, FRS2, TGFB1, YAP1, CHMP3, FBN1, ELOVL3, NKX2-1, FAT1, PHIP, SLC44A4, DEAF1, MPST, PPP1R3C, SMARCD1, UBE2L3, TPM1, WFDC8, FOXA1, EGFR, MT-ND5, DIPK2A, RARA, PLA2G1B, SETD2, TBX21, ERO1B, OR2H1, DLL1, GMFB, SLC4A4, SOS2, GRIN2C, CD2, SETD7, DUSP23, SMYD3, PCDH8, SEMA4D, XBP1, STX5, CIB2, GRIP2, SMARCAD1, HSP90AB1, NMT1, PAN3, PPARD, GABRG2, GNAS, SOX30, LOXL2, LAMP1, LPIN1, PPIA, NEDD4L, CBY1, CHRNB3, IFNL1, HDAC3, EMC6, CAPZA1, CCSER2, ETS1, PALLD, RPN2, PAWR, ZDHHC5, SCNN1G, IPO7, RNF14, CNST, SLC4A1, PRNP, ZNF638, SLC8A1, FERD3L, N4BP1, ORC2, TIMP3, FGF12, MTREX, SMAD4, EXOC1, MALT1, KPNA1, CNOT11, THUMPD3, ST18, PRKD1, UBE2B, ESAM, CDC25A, MCOLN1, CHRNB2, UBB, KLHL22, BIRC6, DRC5, TMF1, MAPK7, USP54, PRKCE, CCNF, USP13, TANC2, GIT1, COX7B2, VPS4A, DNM1L, EYA4, MYL3, FEZF2, EDNRB, DOK7, CYP1A1, EIF2B2, FOXE1, SPX, MAPT, H1-7, CTSS, PLS1, LIPC, VEZT, PLA2G3, GRIK5, CACNA1S, PTEN, SEMA3G, GTF2H3, COQ9, OSBPL7, TRAF3, IL12A, NOTCH1, CDY2B, C5AR2, TIRAP, SGSM3, GBA1, LRRC38, CUL3, MLH1, GSPT1, SORBS1, LCK, S100A10, PHB1, CST4, CALR, USP26, SCLY, KDM6B, SLC45A3, PMFBP1, SREBF1, UIMC1, INPP5K, HIBADH, CORO1C, DEFB121, CD63, PAX6, SCRIB, IL6, TSPO, DZIP1, B3GNT5, TRIB2, EPRS1, STXBP5, KIF20B, TNFAIP3, UCN2, MMD2, FGG, TARM1, HGF, CEP162, DAD1, URI1, HNRNPA1, TRPV4, DNM1, CNOT12, CLU, FBXO4, CACNB2, FIS1, LIM2, HYAL2, SET, CEACAM3, BTBD6, GLI2, CLEC4A, PIP4K2A, CRH, IRGM, ITGB8, DHRS7, VTI1B, IL16, TPCN1, DBF4, CPSF3, KLK12, RGPD8, WASHC1, TRIP13, PAK3, SLC35B3, MYADM, PARP9, SOD1, OR12D3, TBL2, POU3F1, CDKN2B, GP9, TAOK2, CDX4, DHX29, SLITRK3, SRF, EDDM3A, GFI1B, MYO1A, DAB2, LCE2C, ZSWIM7, ITGA1, GABARAP, RAP2A, PLXNC1, HNRNPU, TTC39B, MFSD2A, SLFN11, CSF3R, SYNGAP1, FERMT2, MBOAT1, MAD2L1BP, GNB1, SLITRK5, PAFAH1B1, SERPINA12, CYBB, JUNB, GPX1, FKRP, IL4, CAV2, UPF2, GPER1, MADD, JAK3, CITED2, CR1, CHD6, CDC42EP4, MRGPRX2, RASGRP2, INKA2, NSD2, XIAP, NUP54, ZNF276, ATP6V0A2, CENPX, PIGQ, CCR1, EXOSC5, TWF1, BMPR1B, CDKN1C, NOS2, SMURF2, MEF2C, ISL1, CLDN11, CHD4, CNOT2, DDX5, PCK1, PPP1R2, PKD1, NFKBIZ, TUBB2A, DACT1, WASF3, LCAT, CCDC3, SIRT1, TGFBR2, HENMT1, CCL21, NEURL1B, SDS, OPN3, CALCR, INPP5F, ENPP7, RHOA, DRD4, CAMK2D, KRTAP9-4, STX3, HMGXB4, SFRP1, PANX1, F7, GPR176, GOSR1, RPS6, CCNYL1, CACNA1B, LRP8, NEFL, TTC19, EIF4G2, GLYATL3, CCL5, ULK4, C2CD3, SRD5A1, ENGASE, CRADD, EIF4EBP2, RELL2, BBS1, FASTKD5, CLPP, DCN, CCND3, SLC4A7, KIRREL3, PLCG1, LATS1, PRKCH, NMB, HIP1R, BECN1, KDM5B, CD300LF, COL5A3, CCDC86, ZNF8, HNF4A, TFIP11, TPCN2, PTK2B, TMPRSS4, DOCK7, DGKQ, NDUFA10, CLCN6, USP10, GNA13, CAMKV, MYBBP1A, CD3E, PTPRC, KDR, SNX7, MYH9, STX11, DPYSL5, LAMA1, FFAR1, GRIN3A, NPAS2, GDAP1, SLF2, LOC102724971, DCAF16, STAR, SYT17, ERC2, NFIA, SMC3, HDAC6, CDC50B, CALM3, RASA3, PRKAA2, VAV3, KBTBD13, PDPN, TBXA2R, LPIN2, NKX3-1, FZD9, GHR, PLAT, RELN, DRAP1, SLC37A4, MAP2K2, CLNK, RPS7, ZSWIM6, CA9, SIRT6, GSC, GLI3, UBLCP1, CHRAC1, BEX2, TAF9, HOXA5, LCMT2, PRKDC, HAP1, CHP2, EPHB2, MAP7D3, KCNN1, IL5RA, FEZF1, PRKG1, SP3, JAM3, IRF4, TARDBP, PHLDB1, SHTN1, MLXIPL, PTPRS, LCE3C, NOS1, DLGAP3, SMAD5, SSH1, EPHA2, LRPAP1, ERCC2, ATP1A3, BCR, NCR3LG1, CPXM2, BTRC, VEGFD, SEMA4F, CUX2, ARK2C, WNK4, CLIP1, PARP3, CLIP4, PRAP1, XRCC5, SPTLC1, CUL9, FSTL3, SIRT2, CLN3, ZBTB7A, IFIT5, SIGLEC8, SART3, CASP8, TNKS2, UGT1A1, NHERF1, TBCD, CCNK, SCN3A, HOXA7, H2AB3, RALGDS, CETN3, KCNA10, LSM8, DUSP6, KLF10, FOXJ1, FAM13A, SLC6A5, SPTA1, COL4A5, SLAMF1, NRP1, M6PR, ZNF451, FOXC1, HOXA10, PPP2CA, E2F6, CPLX1, LAX1, VASH1, POLK, GRM5, TMSB4X, MCF2L, CSF2, PTPRZ1, NR4A2, RNF34, SCPEP1, PUM2, TBX2, FGF16, CACNA1H, TRIM5, THPO, CAPRIN2, RAB13, NPVF, MNS1, SELENOS, DDX3X, MCFD2, SMO, PARP8, CCNT1, UCK1, HLA-DPA1, ARL4A, NOS3, CACNB3, TGOLN2, TRMT2B, PIK3CG, HOXB5, PRDX1, EIF3E, UGT1A3, COL27A1, SCN4B, AZIN2, IFT172, PLK2, OCRL, CYFIP1, PLA2G7, KCNE5, CREM, CELA2A, FCHSD1, DCHS2, CYBRD1, CLN8, GREM1, SCIN, SPG11, PICK1, EFNA5, MTOR, HLA-E, DRD2, SIRT7, COBL, SHLD3, FBXW8, OR2T27, IFI16, IFNA10, MTMR4, OR2B8, FIBIN, CNR2, MAP3K7, DNAJB9, NR5A1, CYB5B, LBP, TAF5, NFAM1, TMPRSS11B, WFS1, SYT1, LIG4, TNFAIP1, PTPRT, KRT76, EP300, ENPP2, SLC23A2, CCL25, SVEP1, TMIGD1, PSMC2, SETDB2, S100A9, GRIA3, STXBP3, HSPA2, MX1, RPS6KA3, PTPRN, SPAG6, HS3ST6, CER1, NEDD4, PPCS, RGS9, ZNF703, CFAP46, TAFAZZIN, KLHL1, GJA5, EPCAM, TACR1, COX4I2, RNF220, HLA-G, SORL1, CBL, POLL, CYTIP, CXCL1, CX3CL1, HAO1, APOBEC1, MAP1B, TPP1, METTL23, LHCGR, MAP3K1, MST1, MRC1, IFNA4, NDUFB7, DDI2, GFAP, DNA2, IQGAP3, STMN1, CDX1, SERPINE3, GATA4, DKK1, LTF, PRKCZ, ZC3H13, DCAF13, NLRP2B, LRRC8A, OR3A2, ALG1, CACNG4, RPS15, HLA-DQB2, INS, ONECUT2, LOX, PGM5, PPIB, EPAS1, PPP1R9B, EIF5A2, MARK3, EMILIN2, HSPA1B, SLC24A1, TRPM2, KCNG4, EXOSC8, EEF1A2, SNX9, CDK4, CARM1, CD70, STRC, NCAM1, PARN, CRX, FES, GUCA1A, SLC11A2, DRD3, PAXIP1, GHRL, ID3, C2, NOX4, HCRT, EXO1, FAM162A, PANK3, FSCN1, SOX9, KCNJ3, PCSK9, LRCH4, STAT6, NR1H3, DIRAS3, B4GALT6, TSPYL2, CYP2D7, KCND3, FGR, SCP2, HCN2, MIIP, TRPV1, PLEKHM1, ZMIZ1, UGT1A6, CACNB4, PIGM, CCL26, HNRNPCL2, CHRNA6, RAB7A, KIF26B, CCN2, PIAS1, IPO11, IRS2, KLF5, PRMT8, PRKCI, RAB27A, CHCHD2, LRRC47, SEMA6A, SSNA1, IL23A, TNFSF4, FITM2, PRRT2, EEF1B2, NOVA1, RAB6C, CGB2, MTG1, SULF2, SMPDL3B, PPP1R12B, CNN2, TGIF2, KCTD8, PARD6A, STXBP4, WNK1, GRB10, LRRC59, EPHB6, TRABD2B, EIF1, MPV17L2, ELOVL6, EEF2, RNF123, GATA2, HLA-DOA, KDM1A, IDH1, PARVA, XDH, HAUS4, CFAP73, SRPK1, DLG1, CAMK2A, GABRR1, SPINK2, CRB1, CDC14C, MAPK14, WDR62, PFKP, TYROBP, PRDM1, SIPA1, PPIH, SYCP2, CCZ1, DYRK1A, P3H1, STX7, TREM2

Column: peerj-13-20467-s006.xlsx-c5_go_v2023_2_Hs_symbols-Unnamed_181
Genes (924): FGF17, DBF4B, DUSP26, KCNA1, NRP2, MAP9, BAAT, GCK, RAB31, SELENOT, MARCO, TPP1, MYL12A, P3H4, CSF2RA, LUC7L, HOXA9, RNF125, ID4, NHEJ1, CHRNA7, CLDN12, PSMC3, DEDD, CALR3, PBXIP1, KCNH1, IFNA13, DCAKD, SORT1, CCZ1B, NTF4, FBXW7, NOS3, HNF1B, CCR2, TSKU, FUZ, B4GALT3, ERFE, PIGP, SNAPIN, EIF4E, EPHA2, DBF4, IFNL2, GSN, PYCR1, HLA-G, SRD5A2, KCNF1, ULK1, ORMDL1, NOD2, DRAXIN, APOBR, UBE2C, CDKN1B, JAK2, PRKCI, MTMR8, KIFBP, CCN2, GSX2, NPPC, C6, GRIPAP1, ESR1, TBC1D23, HOMER2, MSX1, ENPP3, ATPSCKMT, LDLR, JUP, NOTUM, SPRED2, SPAST, RGS7, MYOZ1, EVL, NALCN, STXBP4, DLG2, STK11, RTP1, RAB7B, CLPTM1L, GUCA1B, HLA-DPB1, GDF15, TENT4A, SV2A, NDUFA11, KREMEN2, CTNND1, TLR1, LRIF1, CFAP91, GIGYF2, STARD4, PPP1R2B, GNPAT, SLC35B4, ZSWIM8, NRIP1, GRB14, RASSF2, SH3BP5L, IL4R, EIF4G2, PROCA1, DAG1, SPG11, SMAD6, PLEC, CDC16, CCNB1, RBP1, PLK1, COLQ, TP53BP1, PRND, CLEC4C, EXOSC3, TMOD4, FGD1, GSPT2, CYFIP1, DNAAF19, CSF3, CBL, JUND, LIN7A, CCNT1, BTG2, DKK4, SLC12A1, NR1H2, BIRC2, NEUROD2, ELL3, SETD5, CACNA1H, PWP1, RTN4, PRKD1, TAPT1, CTSC, PRDM10, VIL1, GCG, PIP4K2B, LRRFIP1, RPS6KA4, PVR, ZC3H13, ZNF750, POLM, CHD7, SYN3, EGR1, GNB2, MAPK8, CNOT7, DRD5, PDCD1LG2, GMNN, EEF2K, LPIN2, CHCHD3, SYBU, CEP170, CACUL1, IL2RG, CTBP1, SFPQ, MADD, MBOAT2, SMO, DHCR24, CCN3, TACC1, CCT2, PTPRN, HLA-DRA, TANC1, DAP, ELAVL4, MN1, PRKCQ, UBR4, WARS2, MTG2, GPER1, ZDHHC7, EMSY, CCN1, UXT, DGKA, TRMT44, FUT7, CYP19A1, TIGAR, CITED2, LTA, FGF11, TIMP4, PRKDC, GHSR, OXA1L, MYC, UCK2, CYP1A2, HSPA1A, MCOLN2, DSCAM, TTK, BDKRB1, HOXB6, ESRRB, DICER1, RGS1, ATP6V0A4, JADE3, CGB3, FBXW11, TMPRSS11D, FSCN2, INSR, FEM1B, TENM1, EXOSC9, TNF, HORMAD1, IRF7, CRIPTO, ATP1A4, IFT81, FHDC1, SOD2, MLC1, DCK, CACNB3, PPIL1, DEFB123, RNF20, CD44, NNT, SEMA4G, EFNB2, TCF7L2, CHMP5, MEF2D, RER1, UNC5CL, TP63, CD99, PANO1, GJA8, NRG1, ITGBL1, NOTCH4, CCL19, NKAP, G3BP1, CALHM4, NDUFB8, IL21, TSLIG2, SIRT2, KCNJ4, SOCS3, FLRT3, DDRGK1, MET, NIPBL, NOX1, TEFM, PMPCB, GHRHR, CNTF, NR2C2, SPINK4, TEKT1, PTGER4, PTEN, SLC45A4, HOGA1, ZNF335, COL2A1, PTGS2, SDC4, LCK, HRH3, MITF, DOC2A, CASR, RAP2B, KEL, TBX20, SIGLEC9, TRPM4, SLC10A2, PLA2G4A, INSIG1, GAD1, POU3F4, CD74, CLOCK, KLHL40, DSN1, PAWR, GLI3, RAG2, FLRT1, UPF3A, F8, SPTLC2, SCN5A, LDAF1, SSX2IP, SERPINF2, CACNA1C, CIB1, ENO1, OSBPL8, PI16, SRGAP2C, PLPP3, UBE2D1, H1-8, HSPB1, CD9, CAPN3, CCNT2, PHB2, SELENOK, LIPE, POLR2G, GNAS, ALG10, UNC119, ECT2, SAV1, DOCK10, DAB2IP, PDZD11, POC1B, CACNG5, SFRP1, MAD2L2, PREX1, GOLGA4, ORMDL3, NR0B2, DLC1, PGAM1, PPP3R2, TRIM58, TMSB4Y, WASHC2C, GRIN2D, DNM3, HOXA11, SLAMF8, BEX3, PLB1, DCAF8, KDM7A, KIFAP3, PARN, PAXIP1, LOC102723407, HLA-F, PIK3CG, WHRN, SCAF11, QARS1, LRRC52, IL1RAP, GRIA1, COMMD1, SETMAR, SP5, CAPZA2, PLA2G6, PTCH1, COL1A2, MPV17, CTR9, SYT2, COL1A1, PIGS, IGFBP2, GPLD1, DUSP7, NUP58, LY75, GLDC, PDPN, FRZB, MARS1, SHH, GRN, SNX13, MAPT, YTHDF2, CALCOCO1, IPO5, TRAF4, CNP, ELMO1, TOMM7, NFIB, SYCP2L, NAF1, MAP2K1, VTI1B, SERPINH1, UGT1A7, RHOA, HMGB1, SFRP2, CRHBP, GTF2H4, ATP6V1D, DCAF17, PRKACA, RAB6D, TGFB1, SLC8A2, TAP2, SOX9, EMILIN3, FGF2, CTSV, LATS2, CEP120, GSAP, LONP2, PIK3R1, DNAAF1, TACR2, FEZF2, BAD, GPR179, IL4I1, LPIN3, PARP1, NSMCE1, SCN3B, SUMO1, NECTIN1, DACT3, CREB3, LVRN, CLDN16, CD33, CD109, CDX2, MRGPRX2, TAF9B, FKBP1B, FADD, CAMK2B, EMILIN1, KMT2A, PLXND1, MAP3K5, HNRNPD, FIG4, PTHLH, GGCX, SERPINF1, PCK2, CREB3L1, ZYG11B, TRA2A, IL33R, FOXH1, CHMP4A, CHRNB4, NOS1, PTPRU, CDYL, CLDN19, KRTCAP2, PLN, RNF112, DLGAP4, KLHL24, ZNF219, FAM13B, GRIA4, OR3A3, NOP53, SLC38A1, GRIP2, TRPV6, SPAG9, LOXL1, GAP43, MSR1, SMARCA2, NODAL, PPARD, SH3GLB1, SPDEF, PRF1, HDAC10, CDK5, DLL4, SMYD1, MAGEA3, PALS1, NUMB, SEMA4A, STX4, CYGB, CTC1, YBX2, PPM1D, OR2T29, TGIF2, SYT11, GFPT2, ERO1A, RASGRP1, H2AC25, CHD5, SIPA1L3, BRCA1, DDB1, ELOVL7, DCHS1, LGALS3, RAMP2, EPN2, EIF4EBP3, SLC6A6, CFAP100, LCN2, KCNN2, SOD1, ZFPM1, ZMYND8, RPS7, PARD6A, CPZ, CORO1A, FEV, MRM1, PRKCD, OR2H2, RASGRP3, B4GALT7, CD69, CACNA2D1, EPHB3, SOX11, SUN1, VDAC2, DOHH, ZW10, IL6ST, ERAP1, NEURL2, PRNP, IDH2, RIN2, ERCC1, HMOX1, NIN, SESN2, CBLB, SPATA17, STX19, TXK, RPS6KB1, PPP1R13L, SLAMF6, CGAS, LCE2D, SOX12, SDSL, PTTG1, SLITRK4, GABRA1, DNM2, CACNB4, TSEN34, REG1A, STARD3, EDNRB, HCN3, CEP350, NGF, EMC7, TRIM52, SLC26A1, GPD1, TBX21, SPAG5, PCSK1N, IL11, FFAR2, KCNA2, PLAU, UGT1A10, ARL4C, PTPRN2, NSD1, IL23A, HIBCH, IKBKB, EFNA1, BEST1, EP300, TMPRSS12, CELSR3, MARK4, COPB1, F10, CPNE1, TFEB, VSTM2A, IL6, TAOK3, CNOT2, FHOD1, SMARCA5, CREG1, TCF21, PTPMT1, RBM4, WNK1, RXYLT1, KLK13, SLITRK6, GLI2, IFT38, CPLX2, WWC1, HLA-DOB, MBD1, CLPX, FGF10, EIF2B3, HAUS5, STMN2, NR2C1, MFSD2A, WASHC2A, NELL1, EDEM1, SMARCAL1, PARVA, FOXC2, CD40, SMARCD2, PPBP, MRAS, BTC, EPAS1, FOXF1, CCAR2, SUPT6H, RNF139, PDZK1, KLHL12, INS, EXOSC6, CMKLR1, IFT52, RAB17, FLOT1, PPIF, LRRK2, IL12B, H2BC1, MT-ND6, WFDC9, POLL, RGS9BP, STRBP, PPP3CA, PHLDB2, BECN2, CRB2, CRADD, FLAD1, CEACAM1, COL6A1, EXOC2, ITGB1BP1, FBH1, SORL1, SPTBN4, UBL4B, PINK1, SPN, TNFRSF14, SLC4A5, DPYSL5, GBF1, CFAP47, RIOK2, HCN1, IMPDH1, MMS19, LGALS3BP, DHX9, LAMA2, CDKN2A, DEFA1, LTBP1, E2F7, PRSS12, PPP1R3D, C9orf72, FAS, MCHR1, CCL25, GAD2, SETD9, KIF14, CALM1, CDC25B, DHX30, CX3CR1, MCU, NETO1, CAD, OVOL2, MID1IP1, DGKD, LYL1, NLRC4, IRS4, KLHL17, USP28, GNAZ, WNT9B, DAW1, RIPK1, OR13A1, NMT1, CLDN1, VEGFA, RPS12, RAB10, MAP3K10, CCNY, LDHD, SLC24A2, CASP8AP2, TRAF6, F9, SYNPO2L, PHOX2B, FBN2, VPS4B, SRF, CHERP, ITGAV, CX3CL1, NMS, LRG1, HNRNPA2B1, HOXC13, ZMIZ1, NR4A3, USP14, ITGA9, LIAT1, UBQLN1, STXBP5, GRIN3A, BBS2, KRT77, SEMA4F, ID1, MST1R, DKC1, CLU, MKKS, ZPR1, EEF1D, SDS, GRIN1, CRLS1, TNFRSF8, CASP3, CARD10, TRHDE, RAG1, PANK4, PLAUR, HS6ST1, COX5A, GATA3, USP6, BIRC7, HIF1A, KIF21A, KRTAP9-6, SREBF1, CLN5, RBM15, CTNNB1, PYCARD, MYO1C, SPTAN1, PQBP1, TLR4, CCP110, GFRA1, PIAS2, B4GALNT1, HLA-E, CEACAM6, KLF13, RAC3, CITED1, NUP85, TUBB2B, DHRS9, UCN, RAB11A, FITM1, GABARAPL2, CYP11B2, CD24, SLC5A3, TRIB3, SIRT6, GORAB, TIAM1, KIR2DL4, PDE1A, MYL4, SOX6, OR2C1, GMFG, CCL26, RPH3A, BRK1, DRGX, GJD2, JADE1, CXCL8, XRCC6, IL16, DRD4, DNTT, DAB1, CAPRIN1, GFAP, ELOVL4, CNGB3, DYNC1I1, PDE7B, TAF5L, SLC10A3, HSPA5, TRDMT1, PSEN1, GDPD2, CYP2E1, MX2, BMPR2, SNX12, PCDH9, FES, YWHAH, FOXL1, EBNA1BP2, MND1, LRP8, NPEPPS, RALGPS1, RPS16, UCN3, IFT20, CLMN, LIMK2, TP53, CHEK2, TOM1L1, NOVA2, BARD1, ERCC8, CD83, FGF13, LHFPL4, RPS3, LRRC47, IFNA5, FCHSD2, CRX, MORC1, POU4F3, CAV1, ROBO1, VAC14, MYL2, CALB2, TRIM29, MAP2K3, RPL41, ENC1, GAS2L1, YIPF4, SLC46A1, SEMA6B, YY1, IL23R, NAMPT, GNL3, COX7C, PRKAA1, ZCCHC4, PGA3

Column: peerj-13-20467-s006.xlsx-c5_go_v2023_2_Hs_symbols-Unnamed_182
Genes (906): SLCO3A1, KLHL25, SV2A, GFM2, SPEF2, LAMP1, RBP4, CRK, FGF9, DKK1, CASR, PRDM11, MFN2, LPCAT1, MYO1D, LIN7A, POTEE, GP1BA, CD27, URI1, TACR3, OR2C3, BRCA2, DTNBP1, OSBPL9, COMMD7, RNF175, KIF21B, NUP88, FER, CCL28, MCOLN3, PRKAA1, RAB11B, PGA4, PTN, CFAP52, DONSON, SMDT1, LRRC14, FOXI1, NKX2-5, IFITM1, DGKB, EXOC4, NTF3, CYP1B1, UFL1, RSPO1, BEST1, UGT1A3, KHDC3L, USP19, ATP6V1E1, UBA6, ZBTB7B, EEFSEC, PRDX1, PRAG1, SETX, MGAT3, SH3GL2, GJA9, MAP2K5, IFNA6, IDH3A, STXBP1, CMTM3, SGPP1, IL12RB1, CATSPER1, POLR2H, GLRA1, DIO1, BET1, DCLK1, GRIN1, HPSE, SPNS1, SGK3, SOX17, TBX21, DBF4B, CAV2, CLEC4D, BEST2, NOX4, VMA22, UBE2L3, SERPINF1, IL4R, TRIP13, CLU, SLC38A2, MSX2, GSC, SLC26A2, MMP14, IL23R, PENK, IRAK3, ERCC2, GPLD1, PTK2, SPTA1, TRAF2, CLNK, PIK3R1, GRIN3A, RDX, THOC1, CFAP157, BTG1, SUSD4, KLHL2, ARK2N, CORO1C, EXOC3L1, MAPK9, DDX3X, EYA1, ROBO1, ITGB2, SMAD4, FASTK, MAML1, INPP5K, PLBD1, NSMCE2, ELOVL5, LUC7L2, HDAC8, SAMHD1, PHLDB1, ENPP5, DAG1, PSEN1, GNB4, CEP126, CHFR, MBD4, FLNA, CHMP6, PPP1R9B, HSF1, NLRP1, PLCB1, ULK2, HOXB7, RAB11A, MSH2, MAEA, EHD4, IPO7, CCNT2, MAP2K2, LIPF, PTPRZ1, DAB2, FKBP1B, CNOT3, IL1B, WNK1, OR2I1, DHCR7, TENT4B, HTR1A, LEAP2, EXOSC6, FGF1, KRTAP9-7, IFNG, WDTC1, EMC8, PCDHA1, SOX13, TAGAP, TNFRSF4, IL6ST, UPF3B, WNT4, PDGFB, S100A4, IGF1, GAS2L2, SRI, MLF1, UBL5, CORO1B, PPIL2, HPGDS, CDKN2B, PPARG, GLUD1, TLX2, MYOZ2, HSPA1B, NKAP, SLC11A1, SMARCA4, LIN7B, TNNT1, CTSD, NUCKS1, CARD8, MAPK12, COL6A3, FLRT3, REG1B, LRP1, FGD2, WAPL, NQO1, CCN4, P2RX1, UQCRC2, HNRNPF, RIT2, SLITRK5, CCL27, DIAPH1, DUX4, CTNS, B4GAT1, SMAD7, DAXX, ERO1A, FLCN, COL27A1, MCOLN1, PAFAH1B1, CACNG2, TCIRG1, TEK, HCN4, CAPZA3, RACK1, ZWILCH, NR1H3, STAU1, RAB38, ERBIN, CDKN1C, PCDHGB1, YTHDF3, WDR1, CLDN11, TSEN54, ZDHHC8, EPHB4, CHCHD4, DIABLO, UIMC1, TBCK, APOC1, MYO9B, CNNM2, LTBP2, CLDN10, MTIF2, RMDN1, SYT3, CFAP97, MBOAT7, HLA-DQA1, ITGB3, NIPBL, MOS, RALGPS2, GPER1, DLG5, FOXF2, PANK2, KLK14, DCAF1, BTG4, SPINK5, NPHS1, TRIM58, SELP, TCF3, VEGFA, INCENP, TRMT5, XRN1, NMU, TUBA1A, SLC46A2, STAP1, STOML2, MAK, LRWD1, GDF3, CLDN3, GJC2, USP8, PARP3, CD14, TRA2B, SPG21, PIGT, COL3A1, PTTG2, GLRX2, UCKL1, CCR6, IRS1, IL17A, GCNT2, HAUS6, SERPINI1, TANC2, CACNB4, PRKCE, SPNS2, GRM1, PAK2, CHRNA9, TFAP2B, ZNF683, CARD11, RASAL1, GABRA2, LYN, CCND1, ARL4D, CEP152, IMPDH2, CALR, MAGED1, CD84, SLC4A7, IK, SCN4A, SLC19A1, FGA, UBASH3B, HCK, CAMK2D, TNP1, ELSPBP1, KIT, GRIK2, NOTCH1, FOS, CLGN, GRID2, TRMO, RHOBTB1, RAC1, SLC6A9, DOP1A, OGDH, SREBF1, HLA-G, NR2E1, FGF14, SLC10A4, FGF13, PRKACA, SV2B, GAD2, PIGV, GLI3, CECR2, PRKAA2, CYP17A1, LDLRAP1, RPS6KA5, LCP2, SIRT4, SETSIP, KL, SLC8A3, CLDN14, FCGR2B, PLA2G4F, ZAP70, HS6ST2, NDP, FGF18, ENY2, CHD7, ZFP36L2, MYD88, HAND1, ATXN2, TRAF5, CARTPT, FAF1, TNFRSF11A, SLC46A1, CHP1, PIWIL2, SEMA5A, MKS1, PDE6D, KLF15, GNB1, ATP6V0B, SNAP25, SMARCD3, E4F1, IL7, JAG1, GPM6B, KANK2, PGAM2, F2R, KRT78, SMARCB1, HCN2, PATL1, LYPLA2, PCSK1, IL1RAPL1, RAB21, FBLN1, CAB39, ORMDL3, MARF1, ZYG11A, KAT7, DLX3, TACR1, CCP110, EIF4EBP1, SLC75A1, SOS1, GPR108, LEMD2, BAX, CSF2RB, CDK5R1, RGS10, EFNA5, EZR, SPAST, PAX5, LARGE1, SDSL, GPATCH3, NUMBL, RAB7B, TMPRSS11E, SIRT1, CAV3, GRIPAP1, COX8A, PTK2B, CYP1A1, MYCBPAP, EIF4ENIF1, SP100, RPS6KC1, CDC20, CLMN, HIGD1A, CD80, MMP9, PRKCZ, SAA1, SHCBP1L, SP3, LOXL2, NTRK1, KITLG, SIK1, MNAT1, PRMT2, MAPRE1, FOXN4, DSCAM, SKIC8, MTA1, ULK1, CYP27B1, CACNG7, MTCP1, SERPINF2, TRIOBP, DCST1, ZNF358, FSCN2, HLA-DRB1, RHO, PLAUR, POU4F3, CBLC, NDUFB9, CROT, EIF2B4, SYBU, SPHK1, TRPV4, FZD5, SETDB1, CTSW, MTMR3, IFNL3, ETNK2, GATA4, HLA-F, DOC2B, RNF126, DHX32, EIF4H, LRRC55, SQSTM1, NDUFA12, UMOD, SDF4, SMC5, DUSP28, WFIKKN1, CEP41, FARP1, TYMS, SLC35C1, TP53, SLC38A1, ROBO2, FZD7, MTMR2, NPM1, NEDD4, TOMM70, DEDD2, BIRC3, LAMP3, MTSS1, GSK3A, ILK, SERP1, CEACAM8, LEF1, SEMA4G, PDXK, CREB3L1, CALM2, FGFR1, PCK1, CNOT7, SEMA4B, HOMER3, CALHM5, RPS8, SOD3, HMGB1, GNPNAT1, PPP1R3E, LCE3A, B4GALNT2, PPIA, GPR65, GNA12, CHD8, SUMO2, PKD1, SYK, CEBPB, RAB12, CHUK, GBA1, YJEFN3, LAMB1, MTMR9, CEACAM1, SHANK3, IGSF5, NBAS, LOC102724971, LPIN3, PRSS56, LRG1, SYCP3, STX1A, FMR1, OR2T3, CMA1, PWP2, EEF1E1, MAPT, RAD21, EMILIN2, USP7, NPHP3, IRGM, CLTRN, IFT20, FEZF1, ELMO2, DEFB124, GCKR, DCAF4, PRNP, H2AX, RARRES2, ZSWIM6, LDAH, CD99L2, KCNA5, KCNJ8, NR1D1, NRDE2, DNAAF10, NRG1, POLN, UGT1A8, SPTLC3, CPLX3, CPTP, CYP21A2, HLA-DPA1, RPL5, CTSG, RHOQ, CNTLN, ZRANB1, CRHR1, SIRT6, NECTIN2, MYO5A, DCAF13, SNX18, FOXP1, DOCK11, GNAI3, GPC3, GHR, BCAT1, RIPK2, LILRB4, CREBBP, TRIM27, STRN, KLHL17, SPTB, MOV10L1, PTH1R, PTEN, TLR2, SGPL1, DYNC1I2, F9, MAP3K20, SYT7, NLRP3, EFNB3, IFNA14, KCNA3, CSRNP1, FCER1A, PLK1, CD93, SUFU, SOCS5, HNRNPA2B1, USP44, GRB2, CCNB1IP1, HMGCL, PITX1, SP2, CALM1, DUSP8, COMMD3, BAG5, CHRND, VEGFC, TBX3, KLHL41, RAB32, NOS1AP, PIK3R2, ERBB2, ZBTB1, CNTN1, PLP1, ATP2A1, TSG101, TRERF1, CGB7, ALG10B, STARD4, GHRL, DOK7, KARS1, EDEM2, CTBP2, EPHA4, DISC1, DOCK6, YIPF5, DLL1, NFAT5, ZNF354A, RBCK1, CTLA4, SOBP, GIT1, CD74, DMD, TREM2, CACNA2D1, GRIN3B, NAT10, CCDC186, DRAXIN, RASGRP4, NACC2, KCNB1, ITGB1BP1, GALE, NUP62, KMT2C, CYLD, EEA1, CPNE2, RBM41, IL34, TPRN, SLC6A4, MAP3K11, CORO2B, IQGAP1, RB1, CYP2F1, GPM6A, CHMP4B, CD44, PSEN2, MRM2, CASZ1, KCNG1, TMEM135, TLX3, TRIM72, IRF7, ZNF423, RNF4, BFAR, HNRNPU, SOX9, PDGFA, RTP2, GUCY1A1, GTPBP1, SPTY2D1, HOXA9, CD36, CLIC2, DMPK, GRIN2A, SLC12A2, ROCK1, DDX20, FGL1, PDE5A, PLK2, HOMER1, MAST1, CCL24, CREBZF, SMAD1, KCNH2, MEGF8, CEP170B, TMOD1, TLR6, SLC39A9, DCK, WAC, HS1BP3, BRMS1, LCE1D, DAD1, IL23A, EXOSC7, YBX1, HSPA8, CEBPA, ENAM, MAP3K7, EZH2, PDC, EMB, MAG, CCNY, NNAT, FITM2, EGF, PINX1, SYT2, GLB1, HAVCR2, TAMM41, WASF2, TGFB1, NOG, CLSTN1, CRIP1, RABGEF1, GTF2H5, CRLF3, WRAP73, DYNC1H1, HOXA13, THRSP, EPHB1, PUM1, CXCL10, IFT57, CCR7, CACNB1, RBBP4, OR4A15, RPS17, HOXB13, TEKT2, PIM1, NF1, TIRAP, PIP4K2C, SERPINE2, VPS35, PSAP, CALCR, RAC3, TNFRSF18, COPB2, ECD, GPR18, CSNK2A1, KLF2, KCNJ5, DARS1, ENPEP, WASHC2C, IL12B, NEURL3, SIX3, UBE2D1, ULBP1, GTF2B, VPS13A, KANK1, FASLG, PDE8A, LDLRAD4, KCNN3, TBL1X, CALU, SMYD2, IKBIP, PTPN6, VCL, CLPB, DSCAML1, KIF26A, SEMA6C, SFRP4, BCAP29, GBP1, COP1, CDC25C, TAF6, RBM20, IL2RA, CCT3, GAR1, COX5B, CX3CR1, PRKN, PAPSS1, DEFA1B, MIDN, RSAD2, CELA1, C7, OR13C2, FOLR1, CACNG6, NPR2, MARS2, RBPJ, FSCN3, BRAF, B4GALT4, MEGF10, NFE2L2, CD46, FGF12, PARK7, SNX3, PIAS4, CRP, CDKN2D, EPM2A, MYL9, FEN1, PPP1R2C, STX2, CADM1, PPHLN1, PLA2G2A
